Paper: PMC11509080
Source: Rummagene, which extracts columns of genes from supplementary tables. Genes are given as human symbols even where the study used another organism, and not in the table's order.

Column: ijms-25-11227.nxml-Table_3-Genes
Genes (10): PTGS2 CDK2 PPARG MAP2K1 PARP1 KIT TERT CDK4 PRKCA PPARA
